Source: Rummagene, which extracts columns of genes from supplementary tables. Genes are given as human symbols even where the study used another organism, and not in the table's order.

Genes (19): TBL1XR1 CD82 C5 PLAC8 POLR3F POLR3H C3 POLR3G C7 NUCLEOLIN C12orf57 C2 C9 C6 SUPT20H C4A CKLF BBS9 MIEN1
Column: plants-12-01731.nxml--Clade
Caption: clades (i.e., C8, C22, and C30) had only one member for each Ipomoea species (**Table 2**)  The R2R3-MYB members number of each clade in each species and their major functions of each cladeC1C2C3C4C5C6C7C8C9C10C11C12C13C14C15C16C17C18C19C20C21C22C23C24C25C26C27C28C29C30C31C32C33C34C35C36

Paper: PMC10140993
